Paper: PMC6970050
Source: Rummagene, which extracts columns of genes from supplementary tables. Genes are given as human symbols even where the study used another organism, and not in the table's order.

Column: CAM4-9-768-s005.xlsx-Sheet1-Table_S2_MDGs_derived_from_MethylMix_package
Caption: epigenetic drivers with |logFC| > 0, |Cor| > 0.3, and P < .05 (Table **S2**)  Click here for additional data file
Genes (162): SOX30, CMTM3, IRX3, GPX7, KLF2, TTC23, BHMT2, FAS, ZNF418, RBPMS, KLHDC7B, ZKSCAN7, TMEM106A, HOXA10, BTBD3, CCRL2, CYP2J2, ZNF492, SPRY4, ECHDC3, CIART, SIT1, RPL39L, LURAP1, GYPC, AMT, MOB3A, TCP11, TBX18, AXIN2, ANKRD65, GATA2, C1orf116, ARL14, MSC, MAP1LC3A, PHYHD1, ELF3, SOWAHC, COX7A1, MRGPRD, C8orf88, NAALADL1, CLDN4, TMEM101, MEF2D, NT5E, RCOR2, KRT19, TMEM220, ZNF732, RASEF, CX3CL1, IDH2, EMILIN1, NKAPL, SPHK2, IRX5, HHEX, ZNF354C, RGN, ZNF454, S100A5, ZSCAN1, SRPX2, SLC15A2, CIDEB, PPP1R18, S1PR3, CPNE8, KCNJ8, KRT8, STAT5A, ITPRIPL1, DNAH14, ZFP82, NUPR1, AQP1, AGR2, ARMCX1, ZNF582, POF1B, IFFO1, SYNM, C17orf107, AURKC, HOXA7, TDRD1, TCEAL7, C2CD4D, CAPNS2, S100A16, ZNF501, CDCA7L, ACOX2, PLBD1, TRIM61, USP44, MFAP4, WBP1L, SERP2, ZNF677, SLC43A3, C1orf162, TPM2, SSH1, GSTM2, ARHGDIB, GPR183, CCDC8, RHOBTB3, CSAG1, KANK2, HCAR1, CLIC6, ZNF879, ANGPTL2, KLHDC7A, CD320, EHF, EPHX3, CD93, HCAR3, ART4, TMEM35A, HPDL, GDPD3, ITGA5, TOR4A, ZNF334, FBXO17, MOGAT2, TIGD7, KLF11, SYCP2, ADAM32, CEP41, PER1, M1AP, QSOX2, SNX31, FZD7, ANXA9, MPV17L, CCNJ, FERMT3, CSTF2T, SMO, FXYD3, ZDBF2, TPM1, ANKRD22, OLFML3, CDIP1, PYGO1, DAPP1, HOXA11, NRSN2, PITX1, RUSC2, AKNA, HOXB6

Column: CAM4-9-768.nxml--Related_genes
Caption: methylation data according to the 17 gene names from the 440 files in Table S**3**  Screening of 38 prognostic risk loci associated with hub MDGs in BcaEHFTPM1NRSN2KRT8DAPP1BHMT2TPM2MFAP4RCOR2AKNAZKSCAN7CPNE8
Genes (12): TPM1, BHMT2, RCOR2, NRSN2, EHF, CPNE8, AKNA, KRT8, ZKSCAN7, DAPP1, MFAP4, TPM2
